Paper: PMC11642068
Source: Rummagene, which extracts columns of genes from supplementary tables. Genes are given as human symbols even where the study used another organism, and not in the table's order.

Column: jcm-13-07058.nxml-Table_1-Target_Gene
Genes (9): BGLAP, DSPP, GAPDH, IGF1, MSX1, MSX2, NANOG, SOX2, THY1
